Paper: PMC8553723
Source: Rummagene, which extracts columns of genes from supplementary tables. Genes are given as human symbols even where the study used another organism, and not in the table's order.

Column: 439_2021_2363_MOESM1_ESM.docx-0-Gene
Caption: Supplementary file1 (DOCX 16 KB)
Genes (14): ADAP2, ATAD5, COPRS, CRLF3, EVI2A, EVI2B, LRRC37B, NF1, OMG, RAB11FIP4, RNF135, SUZ12, TEFM, UTP6

Column: 439_2021_Article_2363.nxml--Gene_exon
Genes (16): ADAP2, ASPA, ATAD5, BLMH, CPD, CRLF3, LRRC37B, MYO1D, NF1, PMP22, PSMD11, RNF135, SUZ12, TRAF4, UTP6, ZNF207
